Paper: PMC6238332
Gene lists read by software from the paper's tables and supplementary files (Rummagene). Names were converted to human gene symbols, whatever the organism studied; row order is not kept.

Column: 12935_2018_679_MOESM1_ESM.docx-0-Gene_Symbol
Caption: According to the standard of |Fold change| ≥ **1**  Additional file 1: Table S1. Abnormally expressed mRNAs in miR-144/451 overexpressing
Genes (58): ABCG2, ADGRG2, ADGRG6, AMDHD1, ANO3, ANOS1, ATG5, BCAT1, BMP2, CA9, CMTM6, COL4A6, COX7B2, CRB1, CXCR5, DHRS3, EDIL3, EFHD1, EPB41L3, EREG, ETNPPL, FAM171B, FN1, GABRA1, GBP1, GLIS3, H2BC11, IFI44, IFIH1, IGSF10, KANK4, KCNMB4, LIMA1, LXN, MAP2K6, MYLK, NNMT, PALMD, PBDC1, PLAAT2, RAB31, RASGEF1A, RYR2, SERPINB5, SH3KBP1, SLC16A14, SLFN5, SOCS2, SORBS2, SPINK6, SPOCK1, STEAP4, TRIM50, TSPAN6, TUBA1A, USP6NL, WNT10B, ZCCHC7

Column: 12935_2018_679_MOESM2_ESM.docx-0-Upstream_regulator
Caption: possible upstream regulators, TGFB1, TNF, MAPK1, ERK, TP53, P38 MAPK, SMAD3, TCF/LEF, MMP1, EGFR, MMP**2**  Additional file 2: Table S2. Upstream regulators of mRNAs abnormally expressed
Genes (24): BDNF, EGFR, EPAS1, ERBB2, ERBB4, HDAC4, IRF3, MAP3K3, MAPK1, MMP1, MMP2, NDN, PKD1, PRKAA2, SMAD3, SMAD7, TGFB1, TGFB1I1, TNF, TP53, VEGFA, WNT5A, WWTR1, ZNF148
